Paper: PMC11304161
Source: Rummagene, which extracts columns of genes from supplementary tables. Genes are given as human symbols even where the study used another organism, and not in the table's order.

Column: mco-21-04-02767.nxml-Table_I-Gene
Genes (8): ATM, CDK6, DNMT3A, KDR, KIT, NRAS, PDGFRA, TP53
